Paper: PMC7440841
Source: Rummagene, which extracts columns of genes from supplementary tables. Genes are given as human symbols even where the study used another organism, and not in the table's order.

Column: NIHMS1607440-supplement-4.xlsx-Table_S3E_DE_x_DM-Supplemental_Table_3E_DE_x_DM_genes_between_FOS_and_FOS-_cells
Caption: of all detected CpGs, p < 0.05, Bernard’s exact test (see Tables S1B and **S3A**)
Genes (30): CADPS, SYNPO, MBNL1, TET3, MAGI1, SLC22A17, CCDC88C, SHISA7, ARHGEF25, RBBP6, CPNE7, CDK9, ATP6V0A1, NBEA, DNM1, TPT1, CACNA1E, ANKRD12, TRPC5, KALRN, LMTK3, RPL21, DGKH, SYNE1, KCNQ2, SYT7, CIT, PABPN1, CHGB, TRANK1

Column: NIHMS1607440-supplement-4.xlsx-Table_S3E_DE_x_DM-Unnamed_6
Caption: of all detected CpGs, p < 0.05, Bernard’s exact test (see Tables S1B and **S3A**)
Genes (31): SYT7, CDK9, TRANK1, SYNPO, ARHGEF25, CPNE7, TPT1, LMTK3, MBNL1, DGKH, ID1, TET3, ATP6V0A1, KALRN, MAGI1, DNM1, CCDC88C, RBBP6, CADPS, SYNE1, ANKRD12, SHISA7, SLC22A17, KCNQ2, CACNA1E, CIT, RPL21, CHGB, NBEA, PABPN1, TRPC5
